Gene lists read by software from the paper's tables and supplementary files (Rummagene). Names were converted to human gene symbols, whatever the organism studied; row order is not kept.

Genes (17): SLC27A3, FABP4, SLC27A2, FABP3, SLC27A5, PPARA, FABP7, FABP9, FABP5, FABP2, SLC27A4, SLC27A6, PMP2, FABP12, FABP1, FABP6, SLC27A1
Column: PPAR2009-952734.nxml--Gene_id
Caption: synthetase activity and therefore FATP proteins have the ability to trap FA intracellularly [26] (**Table 1**)  Nomenclature and properties of fatty acid transport proteinsSLC27A1PlasmamembraneSLC27A2Phytanic acid,pristanic acid,SLC27A3SLC27A4reticulumPeroxisomeSLC27A5SLC27A6FABP1FABP2FABP3muscle, thymusFABP4Epidermis, nerveFABP5FABP6FABP7FABP8FABP9FABP12ACBPSREBP1c, Sp1PPARγ

Paper: PMC2840373
